Gene lists read by software from the paper's tables and supplementary files (Rummagene). Names were converted to human gene symbols, whatever the organism studied; row order is not kept.

Genes (15): TLR4, NFKB1, CDK5, TRIM24, NFE2L2, CYP3A4, KLF5, ADAM10, NR1I2, SCN3A, APEX1, PIK3R1, FPR1, TOP2A, CTSD
Column: table_s5_qfaf039.docx-0-Name; table_s6_qfaf039.docx-0-Target

Paper: PMC12128923
